Paper: PMC11525637
Source: Rummagene, which extracts columns of genes from supplementary tables. Genes are given as human symbols even where the study used another organism, and not in the table's order.

Column: 41598_2024_78251_MOESM2_ESM.xlsx-Key_Genes_Identified_by_Various-Table_S1_Key_Genes_Identified_by_Various_Algorithms
Genes (1125): CCNE1, DISC1, GUSB, PLEKHO2, SLC37A2, ABCA1, TFEC, ADAM8, GNA13, GM2A, FAM20A, MAF, ELF1, BAMBI, MECOM, WDFY4, EPHX1, POPDC1, CD69, ARRDC4, SEMA4A, EZR, PABPC4, RNF213, LTB4R, DDI2, AGFG1, PCSK6, CDO1, IL18, NRIP3, NRIP1, ARSB, EMILIN2, SLC2A9, EGR2, MAB21L1, CD22, SIGLEC1, MFAP3L, UHMK1, SPON1, ARHGAP30, POLR1E, TMBIM6, SUSD1, MXRA7, SDS, TRIM14, APOBR, HIVEP3, ABCD4, LDHB, REP15, CFL2, ITGB7, NPY5R, CYRIB, ABHD12, OTULINL, GLUL, HSPA6, NRP2, HAVCR2, NLRC4, ZNF14, ME2, NLRP3, FAR2, ACAP2, RASGEF1B, IFNGR1, WIPF1, IKZF1, PLAU, PIK3CG, SERPINB1, TGFBI, MAP3K7CL, PTPN22, PECAM1, FCGR1A, LITAF, NSRP1, CTSD, ARL4C, CELSR1, MPEG1, FDFT1, PGK1, SEC23B, PARP1, IL10RB, IGSF6, PATL1, PILRA, RENBP, RUNX2, INTU, SMPX, ZBED4, DHRS9, CHFR, TMEM106C, MTMR10, MTTP, ICA1, PTGS1, CATSPERB, GPRASP3, IL2RB, MALT1, PCDHB6, NUDT7, TIPE2, TMEM86A, MBOAT2, ATG7, JARID2, TSPYL4, STK10, ITGB2, SELENOP, EPB41L3, C1QA, PTBP3, LILRA2, MYO1F, TNFRSF21, GIT2, ATP6V0D2, RCAN3, PLEKHA2, ADTRP, UCP2, RUNX1, TSTD1, APOL6, SENP2, SLC9A7, DTX3L, IL11RA, SLC25A19, MS4A4A, DNAJC5B, SEPTIN10, MMP12, DUSP10, KCNQ1, P2RY8, PACC1, SLCO2B1, EFTUD2, WAS, IRF5, C5AR1, DDX50, PRKCH, NFAM1, RAP2B, HLA-DOA, PAQR8, TIGAR, LIN52, DAB2, CTSL, PMP22, COLEC12, SPRING1, MRC1, TLR2, FABP5, ST3GAL1, CPNE3, PLA2G7, CYBA, GSS, STBD1, FHAD1, SFMBT2, NFXL1, HS3ST2, DDX60L, PAPLN, B3GNT5, DENND4B, CXCR4, SRGN, RASSF2, LYZ, KCNAB2, MACROD2, H3C11, FMNL1, ZNF208, ARHGAP25, TNFSF8, ACP2, AKTIP, SLC41A2, ATP6V1B2, SPAG1, ARHGDIB, BTG2, PPIF, RASAL3, BEX5, MCM5, SLAMF7, RNF144B, UBXN11, TYROBP, SNX24, CD163L1, CD53, RBM24, ACSL5, TASL, SLC16A6, TIAM1, ATP8B4, WEE1, PIK3AP1, EVI2B, USP46, SIRPB2, LILRB4, DOCK2, TFRC, ATF5, ZNF415, NGRN, GNPTAB, SLC1A3, GPD2, KMO, TMC8, ADRA1B, IFNAR2, SYNRG, ZNF385A, RRAGD, FZD5, FCMR, SOAT1, PTPRE, C3orf70, NPY1R, MPP1, RAB39A, DPEP2, SKAP2, CYTL1, FGF2, C1QTNF2, GYG1, HOMER1, RILPL2, MSANTD4, RAC2, PTPN7, ARHGAP27, HLA-C, NLRC5, ATP2B1, TACC3, FAM217B, DENND2D, CALHM5, ST14, MAP3K1, STK4, APOC1, REL, MATCAP2, SLAMF8, AP1B1, ZNF620, TREM2, RASSF4, HLA-E, PFKFB4, HSD17B14, HLA-B, APOOL, ARHGAP22, STXBP4, ZNF426, IL21R, SH3KBP1, PARP4, LGMN, SLC28A3, GSDME, ADAP2, CASP1, ABCC3, ABI3, EPHB2, PLXDC1, CCNB1IP1, GRN, TNFRSF1A, DEF6, PJA1, SYK, MPZL3, PDP2, KDM2B, SPI1, PCSK5, PSAP, PCDHB7, PGBD5, CTSB, PRKCD, LARP6, SPN, SSH2, FGD6, NCF2, ICAM1, NECAP2, ATP11A, SLC16A12, RAB20, SERPINA1, TAF9B, TSPAN12, TIMELESS, NR1H3, OPN3, SLFN11, HDX, MAFB, MAPK13, SLCO4A1, PLK2, SLC31A1, CTSS, TRIM25, SYTL3, MTFR2, RREB1, SOD3, TCEAL1, TES, EMSY, FCGR2B, PMAIP1, METAP1, TTYH2, CNIH3, SCAMP2, PTPRC, SLC38A7, RAB42, CSF2RB, PAQR5, DMC1, TRAF3, PRKX, GSAP, HCLS1, IRF8, MANBAL, TCN2, MRPL49, LIPA, CD33, DAPK1, CSTB, UNC93B1, SPTLC2, SLC29A3, HLA-F, SH3BP2, ITGA6, TMEM35A, PLIN2, RNF149, PRR5L, HHEX, MAGED2, AKIRIN2, CMTM7, SNTB1, GALNT6, ZSCAN31, MTURN, CD28, RHBDF2, BAIAP2, ETV5, MS4A14, DPYD, TBC1D22A, CCL4L2, PARVG, TMEM176A, VPS13A, C8orf48, ITGAM, PRLR, TEC, SCD, PLEKHB2, FYN, BACH1, LCP2, TLR5, HEXB, IGF2R, ATPAF1, PSD4, BAZ1A, SP140, FLI1, IL6R, RAB23, FGD3, PIK3CB, DRAM2, MFSD1, CSF3R, ADAM28, CALML4, IL2RG, VSIG4, IFI30, ABHD3, MBP, P2RX7, GNAI1, ACSF2, SIGLEC9, BHMT2, HAND2, CASS4, TNFRSF11A, ADPGK, PELI1, SCARB1, CLN6, TMEM26, GAS7, VAV3, ARHGAP4, TMC6, MNDA, TLR1, MAPKAPK3, FPR3, MYO5A, RLIG1, SHC3, LCP1, STAC3, MKNK1, TNFAIP3, SLAMF6, RALA, CXADR, CD83, TNFAIP2, FMN1, TNFRSF1B, NCF1, PARP15, LGALS9, GALC, CD68, GCNT1, TLR8, GMIP, SLC15A3, CTSC, MAP4K1, STK32A, TLNRD1, TBXAS1, PLAUR, RIPK2, SHTN1, DSE, GNE, NRROS, SIGLEC7, DCP2, FNIP2, MMP9, NABP1, GBA1, BARD1, SSBP2, MYO1G, KCNN4, TFCP2L1, TRPV4, SLC5A6, ACRBP, EXPH5, ADORA3, PLCG2, CDCP1, H2AJ, LRRC8C, ARPC3, LAT2, FERMT3, MCUB, CSK, BTBD10, ITGA4, DPP3, ERO1A, IKBKE, SEPTIN6, CORO2A, GATM, IL17RA, GLRX, DPP4, TRAPPC10, CEMIP, SYTL4, SYNJ2BP, HSPB2, COQ7, ANPEP, TP53BP2, CD300LF, ANP32E, ARHGAP18, DOP1B, PABPC5, GIMAP2, HTRA4, CD300LB, DNMT1, BCAP29, ADAM10, CARD8, TDP2, IBSP, IPMK, BCL2A1, CHI3L1, RNF125, PLD3, DOCK8, CIITA, ST8SIA4, ABL2, CYBB, RSU1, TMEM132B, GRAMD1B, SLC31A2, HSD3B7, NLRP12, CDC42SE2, PPT1, INPP5D, SLC43A3, FAM78A, AGPAT3, LAPTM5, CDH3, LRRC8B, GNG2, SOD1, FGR, DAGLA, ZNF217, RBM47, LGALS3, ASNS, FOXM1, NAB1, CD37, SNX10, CYTIP, FCGRT, ARHGEF3, TMEM106A, MLPH, SLC8B1, LGR4, IQGAP3, CD4, SULT1C2, SSX2IP, TSR2, SH3BGRL2, DENND3, GLB1, NAP1L5, DIP2B, DENND1B, CAPG, NAGK, AFF3, HEXA, DPY19L3, IFT43, PDE4D, ADAM17, FAM133A, PCBP4, UGCG, PPM1B, GNS, GCSH, PIK3R5, TTYH3, GPD1L, LILRB1, CD163, APH1A, SH3BGR, HLA-DMA, TM6SF1, PNKD, C3AR1, NAGA, TCIRG1, CDH23, PTPRJ, HORMAD1, H1-5, CTNNA3, RCSD1, SLFN5, VIRMA, MAN2B1, CORO1A, DAPP1, ITGAX, NCF4, GNA15, PXDC1, ARMCX1, RARRES1, ARHGAP45, HMOX1, FCGR2A, GLMP, ARRB1, TAOK3, PLEK, TSPAN15, SDCBP, ZNF791, MGAT4A, CNDP2, OXCT1, TLR6, SLC7A8, CD74, ZNF639, ADCY7, TC2N, SLC36A1, TRIB1, CASP10, MAGEH1, SH2B3, HK2, DMXL2, SEL1L3, MANBA, FAM13C, PLTP, LGALS9C, TBC1D2, LHFPL1, CEP85, HS2ST1, MSI2, RNASET2, EIF3F, STEAP3, DOCK4, CD86, RNF135, RNF130, TAGAP, DAGLB, NRP1, MMP7, KCNK17, CTSZ, PTPN18, AOAH, GAS2L3, IFNLR1, KCNJ8, AP1S2, CD200R1, C17orf75, IFT46, CRLF3, PRR11, TTC39C, ASAP1, AGTR1, LPL, GASK1B, RUBCNL, PLXNC1, PDXK, IQGAP2, TTC33, SLC38A6, GRK3, TENT5B, TXNIP, KBTBD8, SLC20A1, ARMCX2, AQP9, LRRC25, XPO6, RASSF5, ADAMTS6, F10, TAPT1, FGD2, MITF, ABHD15, LPCAT3, MTSS1, TET3, LDAF1, BPNT2, MTA3, SGK1, HLA-DMB, TLCD4, LYSMD1, MYOZ1, GPR176, CASQ1, ABHD6, APBB1IP, SPRED1, BMP2K, SERINC2, C1QB, DYSF, KEL, VAV1, OSBPL11, TESK2, LANCL1, MMP19, PIK3R6, GPNMB, P2RX4, ITGAL, ZNF570, GPR34, OSBPL3, CLN8, LCK, HPGD, RGL1, SIPA1L2, NHSL1, TXNRD3, PCDHB10, S100A11, FBXO21, DRAM1, RETREG1, PRCP, CMIP, MGAT1, CCRL2, SAMSN1, F13A1, ENOX2, MNMIP1, ASAH1, SECTM1, ZFAND1, FCER1G, RMDN3, PTPN2, ELOVL4, PRF1, PLEKHA5, GRB2, PDHX, PPP1CA, PPARGC1B, GBGT1, DNAJB4, MILR1, MBNL3, CLEC1A, FMO4, RHOG, SPHK1, SBDS, FGL2, SPART, IL16, ZNF804A, OGFRL1, PCDHB4, ADGRE2, RASGRP3, ZDHHC7, FUCA1, HCK, ACER3, NPTN, COMMD9, CYB5R2, SLX1A, SLC35F6, TCEA2, IRF1, DIPK2A, ADA2, GGA2, CYRIA, FCHO2, SELENBP1, SPOCK2, PYGL, MYD88, TMEM123, PTGER4, PDE4DIP, ZNF793, GNG10, CYP2S1, PHF10, CHST15, KLHL6, PXMP2, BCAT1, MAP3K14, TMEM268, QKI, STXBP2, FKBP15, CLDN12, SLC11A1, SLC18B1, FAM53B, ASXL3, CPVL, BHLHE40, ANXA3, EFHD2, HVCN1, MACROH2A1, GK, LCMT2, CCDC88A, AKR1B1, RNF13, TIPARP, LDLRAD3, ANGPTL1, KCTD9, NRAS, CD48, FTH1, SPIN3, PERP, ATP6V0D1, ZFP36L1, SHISA4, TMEM51, HSPB1, CCNG1, SMAP2, UBASH3B, HK3, PARP12, IL10RA, STRN3, TRIM5, TRPM2, PRDM1, ELMO1, CCL3, SLC9A9, TMSB15B, LILRA3, HLA-A, RCC2, CDYL2, CPM, MME, KYNU, NEDD4L, CMTM3, BORCS5, ATP6V0C, CYTH4, MSR1, GPR137B, ACSL1, BTK, CTSH, BIN2, PAK1, AMIGO2, MS4A6A, PEPD, FLVCR2, ZNF267, C1QC, RCN2, CCL3L3, SLC16A3, CD52, BLTP3A, RPS6KA1, ICOSLG, VNN1, SERINC5, TMEM176B, CADM1, PEG3, RWDD2A, DSC2, CYP27A1, AMPD3, CCDC170, SAMHD1, TNFRSF9, NUP210, SLC6A6, RELT, CTNNAL1, ALAS1, LILRB2, GATB, MORF4L2, PMFBP1, MMP8, CYB5D1, CCDC8, NCKAP1L, SPP1, TTL, TCEAL7, AMPH, DOK2, ATP6V1H, JAML, LYN, OCA2, LHFPL2, IRAG2, ATG14, SASH3, PITPNC1, SELPLG, RSL24D1, NTAN1, LSP1, NUMB, SLC49A4, PLBD1, CYTH1, NLN, GSG1L, AP1G2, RGS1, TNFRSF10A, NDRG3, ADCY3, TASP1, ZEB2, MGAT5, STAT5A, HLA-G, MBOAT1, DEPTOR, FTL, RIC3, GAB3, LAMP2, LACTB, MIOS, THNSL1, LBH, TBC1D30, FAM50B, APOE, PAG1, PHOSPHO2, MREG, SNX6, DNAJC19, AFAP1L1, CYP2U1, PLCB2, MERTK, RIPK3, SPOP, TBC1D9, NCEH1, C11orf96, BIRC3, PPARG, SAT1, CDH19, ASB2, OSR1, BTC, IL4I1, THEMIS2, TCEAL5, PIP4P2, CD300A, PIK3CD, TAP1, LAIR1, TSPAN14, GIMAP4, TPP1, TNFSF15, NPC1, CHD7, NPL, HLA-DQB2, FGFR2, SCIMP, PTPN1, TM4SF19, MARCO, GJA1, JAK3, ARHGAP9, MARCKS, GPRIN3, ZFYVE26, RGS10, LURAP1L, LYPLA1, NOD2, IL1RN, SPINT1, KREMEN1, FAM229B, MTMR14, CD180, NFE2L3, PTPN6, ACP5, MAOA, BMAL1, TRPV2, SGK3, ARRB2, RNPEP, ALOX5, GPX1, CIDEB, CLMN, SIRPA, RAB3GAP1, GLT8D2, TYW3, CDC42SE1, CSF1R, SLC16A7, ARHGAP26, SCN3A, SLC49A3, CASP8, CA2, VAC14, CTNS, CYGB, TSPAN8, MAN1A1, MYOZ2, CD84, GMPR, UBE2J1, KCNJ5, DCSTAMP, CD5, SLA, EPHX2, C16orf54, C1orf162, CR1, BMF, PLA2G15, OSTF1, IRAK2, CR1L, LILRB3, DENND1C, MCTP1, PLK1, PGRMC1, RAB3IP, TRAF3IP3, CXCL16, C2, SLC39A8, PI4K2A, CD151, FOLR2, CCR1, COQ2, CD36, SLC26A11, PTK2B, PGD, LRRC8D, FXYD6, CD72

Column: 41598_2024_78251_MOESM2_ESM.xlsx-Key_Genes_Identified_by_Various-Unnamed_1
Genes (21): EGFR, RNASET2, RPS6KA1, IDH1, IDO1, PRKAA2, BUB1, ABCA1, PGD, H3C11, CAV1, IGF1, GJA1, PLAUR, H3C2, LGALS9, H2BC14, CTNNAL1, PPARG, AIM2, FGFR2

Column: 41598_2024_78251_MOESM2_ESM.xlsx-Key_Genes_Identified_by_Various-Unnamed_2
Genes (19): PGD, RPS6KA1, PGR, ARHGAP18, RNASET2, CAV1, SLC16A7, RPS6KA6, IDH1, MAP3K1, PRKCD, TGFB2, LMNB1, PLAUR, PPARG, NOX4, PRKAA2, CTSD, H2BC14

Column: 41598_2024_78251_MOESM2_ESM.xlsx-Key_Genes_Identified_by_Various-Unnamed_3
Genes (20): MMP7, IDO1, RPS6KA1, MYC, PGR, IGF1, HAVCR2, ELN, PLAUR, H3C12, EGFR, CTSD, ERBB2, CAV1, FGFR2, TGFB2, FOS, IDH1, CXCL8, PPARG

Column: 41598_2024_78251_MOESM2_ESM.xlsx-Key_Genes_Identified_by_Various-Unnamed_4
Genes (21): ERBB2, IGF1, FGFR2, IDO1, H3C12, RPS6KA1, CAV1, PLAUR, PGR, MMP7, TGFB2, FOS, CXCL8, EGFR, IDH1, CTSD, PPARG, ELN, HAVCR2, MYC, MCC
